Paper: PMC6779887
Gene lists read by software from the paper's tables and supplementary files (Rummagene). Names were converted to human gene symbols, whatever the organism studied; row order is not kept.

Column: 41419_2019_1992_MOESM1_ESM.docx-0-Gene
Caption: Total cellular RNA was isolated using RiboExTM solution (cat. No. 30**1**)  Supplementary Tables and Figures
Genes (12): DSPP, GAPDH, RUNX2, TGFB2, BMP2, COL1A1, DMP1, BMP4, BGLAP, BMP7, TGFB3, TGFB1
